Paper: PMC12404643
Source: Rummagene, which extracts columns of genes from supplementary tables. Genes are given as human symbols even where the study used another organism, and not in the table's order.

Column: pgen.1011579.s001.xlsx-Sheet1-S1_Table_Gene_symbols_for_known_CHD_genes_132_human_genes_Yang_et_al_website_downloaded_March_5_2021
Genes (132): SMC3, TGFBR2, RAB23, CHD7, SMG9, ACVR2B, MEIS2, FBN1, BMPR2, CRELD1, HNRNPK, FOXC1, SON, SMAD3, FOXP1, FLNA, PBX1, GATA5, GATA6, SMARCE1, EHMT1, NKX2-5, SF3B4, FLT4, GLI3, PRKD1, INVS, BRAF, DLL4, RAF1, JAG1, RBFOX2, SMC1A, KANSL1, ADAMTS10, FOXC2, KDM6A, ZEB2, RERE, DOCK6, SMARCB1, ARID1B, CREBBP, SMAD6, FGFR2, RAD21, NSD1, CITED2, BCOR, TXNL4A, NRAS, ZIC3, SHOC2, MESP1, AFF4, CHD4, TBX1, CDK13, MAP3K7, TAB2, NF1, TRAF7, KAT6B, GDF1, HAND2, KAT6A, SOS1, MAP2K2, MAP2K1, RIT1, TFAP2B, SALL4, ANKRD11, HAND1, UBR1, CHST14, DNAH11, NOTCH2, KRAS, HDAC8, CFC1, GATA4, NODAL, EVC2, PTPN11, NPHP4, B3GAT3, ACTC1, NIPBL, MYH11, FOXH1, NONO, MED12, SMARCA4, STRA6, GJA1, SALL1, NUP188, TLL1, MYH6, TBX20, KMT2A, ESCO2, NKX2-6, KYNU, KMT2D, ABL1, ZFPM2, EP300, MYBPC3, EFTUD2, NR2F2, WASHC5, PRDM6, PIGV, ACVR1, TBX5, PKD1L1, SMAD4, PITX2, TGFBR1, ELN, HRAS, MED13L, MYH7, EVC, NPHP3, GPC3, ARID1A, SMAD2, PIGL, NOTCH1

Column: pgen.1011579.s003.xlsx-Sheet1-S3_Table_Gene_symbols_for_early_heart-expressed_genes_1119_genes_651_Jia_et_al_610_Cao_et_al
Genes (1109): DGKK, ALX1, GYG1, NDUFC1, SPATS1, RAI14, TCF12, RYR3, GREB1L, CA4, PPP1R3B, HSPB2, SRGAP1, TMEM71, TSPAN18, SRM, SOX7, UQCRB, COPRS, TRIM54, ACTC1, ARPC1B, GNB5, EXOC3L4, MYH6, COX5A, FBXL22, CITED2, PPP2R1B, ZFHX4, IDH3A, RRM2, TCOF1, CAPN2, SIK1, TPD52L1, VRTN, EMB, CRIP1, ANXA2, HOXA7, GABPB1, NR2F2, RPS6KA1, CAP2, SLC8A1, UPP1, SDHA, FOXP2, MRPL37, BEX3, ACSM2B, EIF4A1, RAMP1, NOP16, UBQLN2, HEXIM2, FHL2, ATP5PO, HMCES, DCTD, ERCC1, ADD3, NPM1, PPP1R14C, GPN3, PLAGL1, SLC25A4, CPT1B, TMOD1, DPF3, FSD2, IFITM10, FLNC, PLAC1, ANKRD29, MECOM, TXN, HNRNPL, FLT4, GPX3, EFNB2, RHOC, NME4, ACTA2, MRE11, CETN3, CLSPN, PSMC4, MYBPHL, DES, EGFL7, MAP1B, RRAS, FBXO5, KIFC2, TNNT1, YPEL2, PITRM1, ENC1, SUMO3, POFUT2, PPP1CA, CSRP3, GEMIN5, BMP4, NDUFB6, UGP2, PITPNC1, PPARGC1A, LIX1, CFH, SERF2, CILP2, ATP5PB, GATA2, RAMAC, TBC1D9B, NEBL, POLR2H, HOXB6, HIGD1A, GAPDH, ANXA3, TMEM126A, CHAMP1, D2HGDH, MEIS1, SRA1, NUDT18, MAP3K20, SNAI1, SFRP2, COPS7A, OXLD1, EEF1A2, ANP32E, FGF19, RAVER1, AFDN, RYR2, PSAT1, NDUFB10, POLR2M, PFN1, GTF2H5, HNRNPAB, TNFAIP2, PALLD, AIF1L, TGFB2, PRKAR1B, MTRES1, RAMP3, FAM78A, SNX17, PDZD11, PRKG1, ALDOA, PRDM6, RND3, TSC22D3, LIN28A, TLX1, CYB5R2, COL18A1, C10orf71, HSPB1, CACYBP, GPRIN3, PDCL3, SWI5, SYCE3, KDR, NDUFA10, GLI3, ATP5F1D, CACTIN, UQCR11, TTC27, MORC4, PRXL2B, TMEM38B, FBXO32, POPDC1, COPE, EXOSC3, LRRC39, UQCC2, SLC29A2, FAM162A, MCRIP2, CTU1, ATP5MF, GPC6, NUP62CL, FANCF, ARMH4, SYNPO2L, ACADM, LIFR, AK3, LDB3, PHLDA2, ARHGAP44, ITM2A, RBPMS, KRT18, NEXN, PDLIM5, PAM, MDP1, MALT1, ALYREF, PWWP2B, GRAP, CSRP1, MITF, PRUNE2, SALL3, YWHAB, CD93, SALL4, FASTK, NEU3, RAMP2, COX6A2, PDLIM7, RBPMS2, TNC, MYADM, SNRPN, MYO18A, KPNB1, SYNGR2, PYGB, MYH7B, KTI12, ODC1, SERHL2, QKI, TNNT2, NIPSNAP2, CDC20, MIEF2, ATXN1, SULF2, ERBB4, PIN1, ARG1, MYH7, CAV3, YWHAZ, NDUFAF7, CTSB, CITED1, TRDN, FAM217B, SPATA13, LDHA, CMYA5, ANXA5, ATIC, TUBB2A, S1PR1, DDAH1, GNG11, RPS23, AK4, GAS7, MGARP, LHPP, ACTN2, TEX54, ANGPT1, TCF7, GSTO1, FXYD1, IDH2, WNT3, ATP2A2, POMP, PKM, SDHC, RBBP7, CSRP2, HCN4, PPP1R13B, EIF1AD, LMOD1, RAB1B, MLIP, KLHL4, GYS1, HSPA8, CSNK2B, CHCHD10, SLC16A3, HIPK2, ASNS, MAN1C1, TECRL, PFKP, LCP1, NOP2, PHF13, FHOD3, MICAL2, KCTD12, ELAC2, SNTA1, IGF2R, ATP7A, MEF2A, DBT, ETS2, FBXO40, USP48, PHF6, MEPCE, VEGFB, RAB11FIP1, GAS1, GPI, PEG10, KLHL30, PPIC, HAPLN3, ENO3, SHMT1, UNC13C, AAMP, SEPTIN6, MYOM1, HDGFL3, RUVBL2, CCT5, HINT1, RARG, MYC, KIT, MRPS34, TENM3, THBS4, KCNE1, MRPS22, RTL8B, DPP3, CD101, TCAP, TAL1, GNB2, RHOT2, MTUS1, TSPYL1, TSHZ1, ASB18, GM2A, TPBG, NID1, LSMEM1, LRRFIP1, PDK3, GNGT2, PRKAR1A, ANO4, BUB1, FZD2, ENG, TTN, PRSS23, TFPI, CMTM2, LMOD2, ARID3B, NDUFB2, NDNF, PPP1R12B, NOB1, CMSS1, ELK3, KCNN2, WDR36, EXOSC2, IMP3, MYL1, PABIR3, SUCLA2, ENTREP1, PRKCE, GUCY1A1, PLK2, C11orf98, SFRP1, ATP5F1C, C1orf54, SEPTIN12, MYO10, CACNG6, ADGRF5, HCCS, MEP1B, PLPP3, GCSAM, RRP9, ARHGAP1, SDC1, EMD, PTBP1, ARHGAP31, PSMA6, POPDC2, SLC22A1, ALOX15B, SACK1G, ATP1B2, BHLHE41, NIF3L1, NRIP1, AASDHPPT, CCDC107, APLNR, CCND1, ATF7IP2, AMOT, CRYAB, FLNB, SERPINB6, PTRHD1, S100A10, ADA, PRCP, SLC25A3, SFXN1, EIF2B1, ABRACL, TUBB6, RPS6KA6, CCNA2, ATP1B1, CNRIP1, HS3ST3B1, MPPED2, ACSL1, CDIP1, ARL6IP4, DMD, COL4A5, KLHL23, FN1, LRRC40, ACTA1, COQ6, NRBP1, PDHA1, LYZ, MFN2, COL3A1, HHATL, SVIL, EMILIN1, S100A1, PPP1R3A, PCYT1A, HADHB, DSP, ADO, POPDC3, GJA1, NMUR2, TEK, HOXA10, MFAP2, PROB1, DKC1, APEX1, DYNLL1, RASSF5, LRRC2, PECAM1, SLC35E4, PPP1R16B, MID2, BHLHA9, CMTM8, CRYBG3, CDH11, INKA1, CAMK2A, GMPR, ZFAT, CDT1, MSX2, SMIM20, TDO2, NREP, FGD5, XIRP1, ESAM, VCAM1, VCAN, ARLN, HOXB9, RXFP1, PGM5, SLC38A4, SH3BGR, IRX4, MICOS10, SLC25A5, EFHD2, UBL5, MOV10L1, MYL3, PSMB4, SORBS2, ARHGDIA, NEURL1B, SCHIP1, HTRA2, HSPE1, OAT, HEATR1, BEND4, ASB2, SMPX, TGFB1I1, TES, PARP1, MLF2, KIF15, KLHL31, NKX2-5, NDUFV1, CORO6, CCND2, BASP1, OTUB2, CPEB2, EMCN, ADPRHL1, ATP5MJ, UBE2M, IFITM1, TRIM6, MED21, FKBP3, PLEKHA7, LMO7, PCDH18, ACSM2A, ZC3HAV1, PDCD4, LIMS2, HECW2, DACH1, LAP3, CALCRL, SMTNL2, TCEAL8, CRABP1, PIK3C2B, AP3B2, PRELID2, SF3B5, CAVIN1, AQP4, ARHGEF15, NOTCH1, CABCOCO1, PES1, GRB14, IGF1, GUK1, SERTAD1, TBX5, NAV2, F11R, PBK, PLN, TTLL4, PLXNA2, JUND, AK1, MYL12A, CCDC141, IGSF11, KLHL6, ACTN1, FOXH1, HSPB7, LMNTD1, MOGAT2, DDX39A, APELA, EFNA5, MMP2, HOPX, SDHD, NDRG4, FABP5, PPP1R1A, SPEG, KCNK3, MYBPC3, CCNG1, RAB24, ADSS2, TRPS1, EIF4EBP1, PSMD6, TMEM116, DEGS1, GREB1, PDLIM3, SNX21, ALDH1A2, CCNJ, UACA, SOX9, VSNL1, CD59, ZNF462, PARK7, NMT2, KLHL21, SLC2A1, NCOA4, MYH2, FYRD1, TGFBR3, PHLDB2, FABP12, SMTN, CRIP2, POP7, PYGM, PFKL, SLC16A12, NPPB, TMA16, MEF2C, SS18L2, PBXIP1, NUF2, ATF3, MRPS30, P4HA2, QRSL1, PAWR, ZKSCAN4, HOXA9, CYC1, NPPA, ADM, TRABD, SUCLG1, MYL4, SLC2A3, OAZ1, MIGA2, CLMP, PPP2R3A, GABARAP, PSME1, SMO, MYL2, IDH3G, PPP1R3C, TAGLN, EHD4, SMOC1, KLHL38, CIAPIN1, HACD1, GAR1, VDAC1, ETFB, SPHKAP, PMPCB, ZSCAN10, HSPH1, DNAJC9, YKT6, HSD17B10, TAFA3, BMP2, PCBP1, USP31, ARAP3, LBH, PIMREG, OBSCN, RBP1, GSTT1, DLD, PPM1J, CCT6A, PRNP, CTNNA3, CASZ1, MYO1C, CFL1, MICOS13, EDNRA, GIT1, TPM1, DUSP3, FILIP1, PDGFRB, GEM, MELK, ZSWIM9, ABRA, PTPRD, DNMT3B, BMP7, COX6B1, AS3MT, SLCO3A1, ITGB1BP2, ARHGDIB, SCN2B, CRMP1, AK2, CRABP2, SCUBE3, NDUFA5, FRMD6, NCAPD2, CKB, RPS3A, EIF4G2, EPHA7, PLXND1, CIAO2B, HRC, CHD4, GRHL1, KLHL12, CORO1B, SLC22A13, ARR3, HEATR3, USP28, PRKAA2, CAPNS1, ALPK3, DMWD, NDUFV2, TIMCC, TNNI3, APOBEC2, JUP, RASA3, STBD1, UQCC6, IGDCC3, MCM10, CDCA4, DCP1B, PARD6B, USP2, SDHB, CFC1, MYL7, PITX1, XAF1, NAAA, SYNPO2, HMGB2, CNN1, PTGES3L, TSHZ3, MSX1, MCM6, SMYD2, CD44, PEMT, COQ7, GABRA4, UMPS, MYLK3, PRIM2, TMEM88, PCDH7, RHOJ, RAP2C, STUB1, APOL6, SLC22A17, ZNF711, CACNA1D, TPM2, NFIL3, GLIPR2, COLEC12, TGIF1, CCK, ASXL3, KLK1, ATG101, ATP5PD, ITGA9, AKAP5, HOXB1, MRTO4, PLAT, VKORC1, MCM7, LITAF, PAIP1, IDO2, NDRG2, STYXL2, RABGGTA, TUBB, UQCRC1, CDCA7, LEAP2, CACNA1C, MFGE8, TBX3, MYOCD, WDR83, RPL27A, ATP7B, ATP6V1G2, RCL1, PA2G4, FLI1, ANGPT2, KCNMB1, GRPEL1, ZNF101, CDX4, LRRC10, YWHAE, TRIM63, KCNG2, UBXN1, MARCKS, EHBP1L1, WNT5A, ELOVL1, RNF207, TBX20, ATP5ME, UNC5C, ITGA6, FLT1, AGL, GADD45G, NMRAL1, JOSD2, ADSS1, GATA3, KLHDC8B, COX4I1, HHEX, SAMD4A, NDUFV3, TNNC1, GALNT7, IHO1, TIGD3, PTN, CDKN1C, NAF1, BBS10, BAG6, KCNH2, TNNI1, RASGRP2, PGAM2, SORBS1, NDUFA7, PGM1, CASQ1, HSPB3, SELENOH, MRPL54, FBXO24, JAG1, RALB, CHST2, RPUSD2, ATP5PF, FNDC1, GNL1, ASB8, IGFBP5, TCEA3, MRPL34, TET1, LDHC, DCAF12L1, MYL11, OPRK1, VDAC2, RDH13, SELENOP, CYCS, CHML, VAPB, KSR1, ANKRD1, HIPK3, NDUFA9, FOS, FOXF1, TK1, SMARCD3, KRT8, PCGF5, ETV2, RNF128, PGAM1, FHL1, SRSF1, PHGDH, GATA5, SLC24A2, CDC25A, COL2A1, PRRX2, RASGRP3, FITM1, FABP3, CSPG4, PLPPR5, EGLN1, RARB, CFC1B, PALM2AKAP2, SFR1, CPNE5, NNAT, ATP5MC3, STARD8, ATP5F1A, SPON1, THOP1, RRAGD, CAMK2D, SORBS3, RSPO3, AFAP1L1, DAG1, SRF, MRPL12, ARHGAP6, COX7A1, GOT1, CNN2, IRF2BPL, ALG11, TRMT61A, HAPLN1, PKP2, PTRH2, CA2, SMYD1, ANXA6, UQCRFS1, CACNA2D2, TPI1, RTN2, MIF, PPARGC1B, RTL6, RCSD1, PPP1R13L, DSTN, ETS1, MDH1, KLF14, CYRIA, TIMELESS, MRPS23, C19orf33, UQCR10, MYL9, PSMA7, PRRX1, ATP1A1, RBMS3, OGFR, HOXC8, EIF3B, MTUS2, JPH2, FRAT1, USP13, APRT, MYO18B, ADCY5, COX6C, ATP5F1B, HOMER2, LCLAT1, SERPINF1, CDH5, ZBTB20, SEMA3A, C19orf53, TXLNB, UBALD1, LRRC59, GCA, NCAPG, SOX18, GASK1B, MAGED2, PROX1, NR2F1, TRIM55, HAND1, PHF5A, FZR1, RBM24, DNASE1L3, TKT, CHCHD1, LPAR3, MSRB3, HIF1A, IGFBP4, DDC, MYO3B, TMEM108, VNN1, EIF6, LPAR1, DUSP18, MRPL19, GATA4, RRAD, TBX4, ECSCR, APOE, ZNF423, NDUFS6, NKX1-2, DDR2, RGS6, OGG1, RRS1, PSMD3, POLG, EXO1, FASN, HCFC1R1, STRIP2, LMOD3, HK1, HOXD8, TNNI3K, IDH3B, GAP43, DPYSL3, MED28, SPAG7, ALPK2, ENO1, EPN3, PNKD, PMP22, ABTB2, GFPT2, CCDC69, CACNB2, PGM2, ACTR1B, STAT3, RRAS2, CAMK2G, ANK3, POC1A, MDH2, BMP10, ID2, PDLIM4, RASIP1, ACACB, CD34, TCEAL9, RIPK3, PCLAF, IQSEC1, UNC45B, YPEL5, MED19, CDKN2D, WFS1, LYPD6, ESRRG, KIF26B, PLVAP, SYNE2, HSP90AB1, RBM20, KIF20B, TSPAN2, MYZAP, ACAA2, MRPL40, COX7A2, TP53INP2

Column: pgen.1011579.s004.xlsx-Sheet1-S4_Table_Gene_symbols_for_candidate_CHD_genes_245_human_genes
Genes (245): GNB2, MORC4, MED19, EGLN1, CCT6A, PRKAR1A, GIT1, YKT6, SRSF1, CCND2, MYL3, NAF1, ATP5MJ, PPP1CA, CITED2, ID2, EDNRA, RNF128, CYCS, PSMA7, FOXF1, MEPCE, VSNL1, WNT3, PLXND1, DCAF12L1, ATF3, FLT4, CFL1, TAL1, ACTC1, HNRNPAB, ANGPT1, NRBP1, SAMD4A, GRPEL1, QKI, TBX5, HSPE1, YWHAE, LPAR3, PFN1, KCNN2, PLPPR5, PARD6B, SLC2A1, ANK3, UBQLN2, PARK7, ENC1, GABRA4, EFNA5, MPPED2, IGFBP5, PPARGC1A, DYNLL1, DACH1, FASN, MAGED2, ZNF711, NCOA4, RARB, HEATR1, CASZ1, EIF6, CCNJ, BEND4, PSMD6, CHAMP1, HDGFL3, FBXO32, TEK, ATP2A2, NPM1, PITX1, NRIP1, POMP, ASXL3, COL3A1, WNT5A, ATP5F1B, DPYSL3, AKAP5, YPEL5, ATP1A1, FHL1, DKC1, FZR1, GABARAP, KIT, PHF13, TRABD, CDIP1, SCHIP1, TCEAL8, ATP1B1, MCM6, COLEC12, ZFHX4, DUSP3, PRRX1, YPEL2, COL2A1, PCGF5, ACTN1, RPS23, EMD, MECOM, EEF1A2, MICOS10, PMP22, CACYBP, MAP1B, TRPS1, TSC22D3, HSD17B10, CMTM8, PEG10, GATA4, HNRNPL, MID2, MFN2, PROX1, HMGB2, GAR1, CNN1, PHF5A, RRM2, ARID3B, PTPRD, BMP7, CACTIN, ANP32E, SRF, COPRS, KPNB1, EFNB2, ENG, PLK2, SF3B5, PSMD3, MRTO4, BMP10, PKM, ATP7A, GADD45G, CSNK2B, GATA3, PITPNC1, PDZD11, BMP4, UQCRFS1, PDLIM4, CPEB2, ARHGAP44, MDH1, YWHAZ, HIF1A, ETS2, CDH11, SIK1, SOX9, STAT3, NFIL3, RUVBL2, ZBTB20, HSPB7, JAG1, CYC1, CALCRL, HSPA8, TUBB, PCBP1, DAG1, SALL4, RASIP1, SEPTIN6, LMOD1, ARHGAP31, RRAGD, CAMK2A, COX4I1, PSMA6, SCUBE3, BAG6, PLAGL1, VRTN, CCNA2, EIF4A1, ATG101, PPP1R16B, DSTN, BMP2, POLR2H, TBX3, MEIS1, TSHZ1, IQSEC1, SDC1, HSP90AB1, DEGS1, ARHGDIA, EPHA7, PLPP3, TGFB2, NOTCH1, ALYREF, ARLN, ODC1, EIF3B, YWHAB, UBALD1, MITF, KIF26B, PRKCE, CCT5, PDHA1, SLC25A5, USP48, CACNA1D, PRKG1, TMEM108, RASGRP2, VDAC1, HIPK2, AMOT, NKX2-5, RBBP7, HCCS, ZNF423, ARHGAP6, GATA2, RND3, NR2F2, IDH3G, MLF2, RPL27A, GLI3, ITM2A, ZNF462, RBPMS, PA2G4, PTBP1, GNL1, PAIP1

Column: pgen.1011579.s005.xlsx-Sheet1-S5_Table_Gene_symbols_for_candidate_CHD_genes_44_human_genes_with_potential_damaging_mutations_in_CHD_cases
Genes (44): MECOM, TRABD, GATA3, TRPS1, TBX5, PAIP1, RUVBL2, NRIP1, PSMD6, ACTN1, ARHGDIA, ITM2A, GATA4, CNN1, TSHZ1, ARHGAP44, PLXND1, PTBP1, BAG6, ETS2, ENG, PDLIM4, SDC1, JAG1, ZFHX4, CASZ1, PCGF5, PTPRD, MAP1B, EPHA7, GIT1, FLT4, NOTCH1, CALCRL, EDNRA, ANK3, POMP, YWHAB, ATP2A2, CHAMP1, SLC2A1, HSPA8, MCM6, ASXL3

Column: pgen.1011579.s006.xlsx-Sheet1-S6_Table_Gene_symbols_for_candidate_CHD_genes_with_expression_in_human_embryonic_heart_tissues
Genes (154): GABARAP, SAMD4A, DACH1, DSTN, BMP4, TUBB, MAP1B, KPNB1, COL2A1, COL3A1, PTPRD, PLXND1, PCBP1, CYCS, ATP5F1B, DAG1, PKM, DEGS1, EIF6, RPL27A, MDH1, DUSP3, SRF, SOX9, MEIS1, MPPED2, ATP2A2, PITX1, GADD45G, PROX1, ATP1B1, NCOA4, CCND2, YWHAZ, EFNB2, HSP90AB1, TBX3, TSC22D3, TBX5, QKI, TAL1, MYL3, ATF3, MFN2, SEPTIN6, RASIP1, ACTC1, NR2F2, CNN1, SLC25A5, FBXO32, CCT6A, TRPS1, CDH11, CALCRL, PLAGL1, NKX2-5, NPM1, DYNLL1, TEK, MLF2, MICOS10, ZFHX4, BMP7, GATA2, TMEM108, FLT4, PTBP1, CHAMP1, KIF26B, PCGF5, HSPA8, PARD6B, YPEL5, IGFBP5, EPHA7, ATP1A1, RPS23, CASZ1, PDHA1, PDLIM4, UQCRFS1, PMP22, VDAC1, ETS2, CACYBP, MITF, CCNA2, MAGED2, SLC2A1, PLK2, ODC1, ARHGDIA, RASGRP2, PEG10, PSMA7, MECOM, ANK3, JAG1, NOTCH1, ZBTB20, ACTN1, EGLN1, PPARGC1A, TGFB2, CACNA1D, ATP5MJ, ID2, COLEC12, NRIP1, PRKAR1A, RND3, YWHAB, ENC1, HMGB2, CITED2, CCT5, FHL1, EEF1A2, RBPMS, PFN1, EDNRA, PRRX1, HSPE1, ENG, ANGPT1, NRBP1, VSNL1, COX4I1, PHF5A, ZNF462, CYC1, YWHAE, GLI3, PLPP3, HSPB7, SRSF1, DPYSL3, SCUBE3, ITM2A, PPP1CA, CFL1, UBALD1, ARLN, SF3B5, PSMD6, PA2G4, LMOD1, RRAGD, POMP, GATA3, HNRNPAB, EFNA5, STAT3
